Paper: PMC10826985
Source: Rummagene, which extracts columns of genes from supplementary tables. Genes are given as human symbols even where the study used another organism, and not in the table's order.

Column: PBI-22-401-s003.docx-0-wildtype_codon
Genes (5): GAA, GLS, GLYAT, MPG, QPCT
